Paper: PMC10931086
Source: Rummagene, which extracts columns of genes from supplementary tables. Genes are given as human symbols even where the study used another organism, and not in the table's order.

Column: cancers-16-01022.nxml-Table_2-Subgroup; cancers-16-01022.nxml-Table_1-Subgroup
Genes (5): PAX5, PAX6, PAX7, PAX8, PAX9

Column: cancers-16-01022.nxml-Table_2-Gene
Genes (5): PAX1, PAX2, PAX3, PAX4, PAX5

Column: cancers-16-01022.nxml-Table_3-Gene
Genes (9): PAX1, PAX2, PAX3, PAX4, PAX5, PAX6, PAX7, PAX8, PAX9
